Source: Rummagene, which extracts columns of genes from supplementary tables. Genes are given as human symbols even where the study used another organism, and not in the table's order.

Genes (2098): PROS1, CNBP, GADD45A, LARP7, KDR, PALMD, CMTM6, TCF4, G3BP1, MYO6, IFI6, CDK9, PURA, SPPL2A, COLGALT1, LAMC1, PSMA5, COL13A1, DGKH, TMEM47, TRIB1, NDUFS6, PRMT2, THY1, RSRP1, MET, CEMIP2, IFNAR1, CYB5B, TCEA1, PSMB4, TFG, HSD17B12, CIAO2B, PPP2R1A, PNPLA2, NFKBIZ, CHIC2, SEMA6B, PITPNB, PHKB, SNCA, AP2S1, WWP1, IVNS1ABP, PDGFD, VASP, CRIP2, KRAS, IGFBP7, CNTNAP3B, NDUFB1, CYBA, LPCAT2, HLA-DQA1, HOXB3, ZNF292, MATN2, RDX, FZD4, ADD1, PCDH12, LGALS1, RGS16, NEURL1B, BEX3, HSPA8, HEXA, PRKAG2, EPB41L4A, KLHL5, EI24, MGMT, CYYR1, HP1BP3, PCDH17, ERAP2, INPP1, NDUFB4, RABGAP1, MANF, PLXND1, LYVE1, C1orf115, TGM2, DOCK1, TAGLN2, ITPR2, TSHZ2, RIGI, HERC2, TLL1, NUDC, UPF3A, NDUFB10, TAP2, SHE, DDX24, MAPRE1, PLA1A, LAP3, CRBN, SENP6, GOSR2, VMP1, WNK1, EIF4G2, S100A6, RPN2, ATP2B4, PRSS23, MANSC1, ATXN3, WSB1, RTN4, NHP2, STT3B, COX5A, SEC11C, ADIRF, PHLDA1, CLIC2, ERICH1, RSU1, CCT5, TRAPPC1, SNX9, ANGPTL2, YPEL2, CARHSP1, ICA1, FSTL1, SP110, GAPDH, NOP56, TTYH3, ACTR1A, PHF11, TYMP, ARF4, SUSD6, PGRMC2, TBL1XR1, ELN, TCEAL8, EPB41L3, PSMD13, RFLNB, HLA-DMA, SH2B3, MPDZ, REX1BD, MED13L, CTTN, HBEGF, NARF, CTSA, PLAT, CCT2, MGAT1, MXD4, LY6E, MRPL17, OAZ1, ELOVL1, SRSF7, RCN2, CNOT12, CTNNA1, CSNK2B, BDKRB2, CALCOCO2, B2M, TMTC1, NDUFB3, SEMA6A, GYPC, SERPINB9, ATP2A2, UQCR11, PGF, SIPA1L2, ACKR3, SUN2, IFITM2, NAA38, DHRS3, GIMAP4, DNAJC15, PRDX1, FBXO7, NID2, IPO7, TAPBP, CD276, APLN, UBALD2, NDUFB8, CD58, ARHGEF7, PRDX6, PCBP1, SF1, PNP, EIF5A, EFNB2, TNRC6B, ICAM1, SAMD9L, CST3, PLEKHO2, SKI, ARL6IP5, GTF2H5, GIMAP1, ECSCR, MAP1LC3A, MAGI1, STARD4, PLPP3, CDK17, OAF, TMX4, KLF9, WWC3, SAMHD1, UFD1, PSMD3, ATP6V1E1, TCEAL4, DHX9, HSP90B1, CD63, TTC19, HES4, DUT, PSMA2, EMP2, CPE, ATF6, CFAP97, UHMK1, WARS1, POLK, ACTN1, GFOD1, HMGB2, CCT3, IRF1, CXCL9, ATRX, PPP2CB, SPRY1, HSPG2, EPS15, NEDD8, RAN, GNB4, PLAU, TIA1, MED4, XAF1, KANK3, MTUS1, FOXC1, ID2, RHOA, PSMA4, FILIP1L, PNN, ATP1B3, BAG3, SUN1, IFI35, RIF1, ITPRIP, HINT1, MYOF, TXNIP, FNBP4, BCAM, MEF2A, GBP5, HDAC2, IFT20, TRAPPC3, CTSC, RALGDS, UBA6, RBM6, FBN1, GSTK1, REV3L, PCSK5, GABARAPL1, TUSC3, H2AZ2, MSN, ACTR2, MPZL2, RER1, HLA-DQB1, TNFSF10, STOM, CALR, HOOK3, CSNK1A1, EVA1C, MOB2, EXT1, SPARC, ETS2, TAOK2, LIMS1, ARID4A, PTPRK, SYPL1, NR4A1, TNXB, NAMPT, ICAM2, MPG, GOLIM4, PGAM1, PICALM, DNAJC3, AHNAK, RPS27L, COL15A1, RND1, JCAD, GJA4, EMC7, ATP5MG, SNRPE, BST2, SH3BP5, ATP5MJ, NDUFS4, DSTN, SERF2, SVIP, DYNC1H1, SNRNP70, ZNF385D, TRIM22, ENG, MAP4K4, CD99, GATAD1, YWHAH, GOLM1, SH3BP2, FAM167B, DNAJB1, PDGFB, ASPH, QKI, RALGAPA1, SWAP70, NCOA7, EIF5B, RAB11B, ARPP19, BACE2, ITM2A, NICOL1, DIPK1B, FBLIM1, AP2M1, OST4, TSPAN13, TSPAN14, DIAPH2, AHCYL1, PSME2, PPP1R2, LTC4S, CPNE2, RTL8C, DNAJC21, ADAM10, MIB1, YIPF5, NR3C1, SAP18, ANXA11, CYB5R3, EMP3, FKBP9, POLR2L, PKM, MTPN, CCND3, TSPAN15, SRRM1, SERPINH1, PTMA, COL6A1, HHEX, GOLGA4, AKAP9, WDFY1, CDH5, CAPN2, SSBP1, HIF1A, NOS3, COBLL1, SYNE2, TINAGL1, FOS, TSPAN2, PELI1, TPI1, TMEM230, SDCBP, JAG2, PRKAA1, PPM1F, NID1, CIITA, NAA20, RRAS, RAI14, CCL2, ARAP3, CHMP2A, PSAP, PSMB5, OAS1, SOD1, GALNT1, HSPD1, APOL2, MRPL33, MRFAP1, LRATD2, COX14, CTSH, SKP1, YPEL5, A2M, CLU, RAB5C, TLNRD1, RBM5, BZW1, CYB5A, BCL6B, PFDN2, CTNNB1, HLA-DPA1, RCAN1, ANKLE2, HLA-F, GTF2I, PSMA3, OAS3, PPDPF, MACROH2A1, PHACTR2, SLC20A1, EGR3, GPRC5B, CREM, ANXA7, SYNJ2, CLTA, MED10, SLC3A2, DBN1, ORAI1, ARHGAP29, PLEC, AFDN, LMAN2, ELOC, FXYD5, PLAAT4, BHLHE40, CEP68, MYO10, VWA1, FUS, NECTIN2, MORF4L2, MAPRE2, RERE, SRSF5, ENY2, NMI, ANXA1, PGM2, ANAPC11, CTTNBP2NL, VKORC1, ARRDC3, PPIC, RIPOR1, CD34, SHANK3, MYO1B, SFPQ, TCF7L1, ZNF638, CCSER2, EEF1B2, PCBP2, COX4I1, MMRN2, RUNX1T1, DPYSL3, MAPK3, SLC25A25, HSPA1A, RAB13, ATOX1, OGFR, ST8SIA4, SUMO1, DAD1, TWSG1, LGALS3, JAG1, WTAP, DOCK9, BDP1, PEBP1, LATS2, RASGRF2, TBCB, ADAMTS7, TGOLN2, PSMD12, COX8A, MRPL20, DENND11, TM9SF2, ATP5PB, ADH5, ATP6V0B, PNISR, UBXN1, COX6A1, MCTS1, AOPEP, KRTCAP2, DLL4, PLCB1, COX7B, CTHRC1, ARID1B, WWTR1, RESF1, NCKAP1, NOTCH4, FILIP1, MSRB3, HLA-C, KIAA1671, IFITM3, RSL1D1, COPS6, VCAM1, SCAF11, NFE2L2, ADAMTS5, TUBA1B, CERS2, PCNP, TEK, KLHL3, SAT1, LEPR, EIF2S2, FERMT2, ARID5A, SEC61A1, UPP1, NUDT4, EIF1, HM13, MX2, ATP5PD, EIF4G1, S1PR1, FLI1, MARCKSL1, KATNBL1, HNRNPM, TCP1, DEGS1, FURIN, SSR2, FAM89B, ID1, ADGRL2, HLA-E, ATP5PF, SNRPD3, GOLGB1, GIMAP7, PAPSS1, RNF213, COMMD7, IL18BP, PTPRM, ELK4, CERT1, VIM, MT2A, PDCD5, SNRPG, PLXNA2, PRDX5, DICER1, DYSF, COMMD2, MARCHF2, LRRC8A, ZBTB20, SNRPD1, HSPE1, NDUFB11, LMCD1, CLEC1A, RAB2A, HSP90AA1, SPCS3, ECH1, SH3TC1, CUX1, GTF3C6, ARL4A, ASH1L, LAMTOR4, YIPF4, ACVRL1, TMEM204, SPTLC2, SRI, TFPI, ILK, CMIP, COX7A2, MGST2, ZBTB38, CPNE8, SPHK1, RNF115, LY96, LYST, NDUFB7, SP100, MAP3K11, ERBIN, LDHB, HOXD8, CD9, ITGA6, PPP4C, HLX, TPM1, PDGFA, CX3CL1, ABLIM1, SH3BGRL2, AKAP12, CASP4, PLCB4, S100A11, TMEM88, CLEC14A, CALD1, ADAR, RBX1, KMT2C, ARPC2, DDIT4, SCARF1, PREX1, NDUFB2, STMN1, HES1, CLDN15, SETX, SPTBN1, PPP1R15A, SMURF2, ACIN1, TUBB6, BMX, ARHGDIB, GINM1, EXOC3L2, JUND, LIFR, SHISA5, ZDHHC17, CCDC69, NOP53, LPAR6, YWHAE, APLNR, PSMD1, MT-ND1, MTCH1, VCL, GOLGA7, GNG5, HDAC1, DDX60, LRRC32, DIAPH1, AHR, NCOR1, SLC6A6, PDIA4, FAM241A, IK, DUSP1, GADD45B, STARD9, PPP1CB, ITIH5, C1orf21, RFTN1, RNF7, MVP, MX1, AGPAT1, SPP1, KRT10, MAP1B, SHROOM4, NBDY, ANXA6, ATP5MK, MYCBP2, CDH13, TMEM147, FGF2, MESD, FZD6, ADRM1, PMEPA1, FAP, ZFP36, SLC38A2, ANAPC16, PTP4A2, CDC42EP3, BTG1, DAZAP2, LMO2, STAT2, KLF4, ARL6IP4, PSMC4, ACTG1, APOL6, HNRNPC, IER3, DST, DYNLL1, BAZ2B, HMGB1, PDLIM4, EIF3L, RSAD2, CCPG1, SERPINB1, POGZ, SSH1, STING1, JAK1, FOSL2, ATP5ME, ANXA2, SRM, PML, LRRFIP1, TIMP1, PHIP, MPZL1, PRELID1, EIF4A1, ILF2, MAPK1IP1L, SOX7, RILPL2, LHFPL6, RTF2, SOCS3, PHLDB2, SH3BGRL, RPN1, TNIP1, NDUFA8, PLVAP, LUC7L3, S100A4, ERH, EGR1, CEBPD, GRPEL2, MZT2B, SERPINE1, MED13, ITGAV, ZEB1, TNFAIP2, TPST2, SOD2, EHD2, ZNFX1, ENO1, C11orf96, KLF2, TSPAN9, COL4A2, FLT1, MKNK2, PDIA6, HGSNAT, RIMKLB, CAP1, ACTB, NRN1, KLF6, HMGN1, YWHAZ, UBE2N, ITPKC, TSPAN4, PSMD8, HEG1, RAB27A, EFNA1, EMP1, RECQL, MYADM, KPNA4, DCHS1, CYCS, PPP1R18, TCN2, MT-ND3, TP53I11, EIF3J, SEM1, RAMP2, CCNL1, APOL3, PSMB1, LDHA, CSRNP1, RICTOR, CNIH4, RNF11, DGKZ, ANGPT2, RORA, APOL1, CAVIN3, PSMD4, CASP10, IL6ST, ITGA5, PCM1, YWHAG, GUK1, PFDN1, RRBP1, PGM5, MYO1C, DUSP6, NIPBL, HLA-DPB1, HMGN3, MAP3K8, GADD45GIP1, TMEM109, CCDC50, IQGAP1, SAV1, FAM13C, ATP6V0E1, MAT2B, KLF3, CCT8, NNMT, IFITM1, S100A13, UBE2E3, PABPC1, CCDC3, IFI27, NDUFA11, SKIL, EPC1, HELZ2, EPAS1, MCRIP1, ZFAND5, TMED9, CRTAP, AMD1, KLF7, TMEM255B, RPGR, SVIL, APP, SERTAD1, UTRN, TNPO1, SYNCRIP, ATP6AP1, DEPP1, HAPLN3, STX16, ADGRG1, TAMALIN, CD320, SRSF11, TM2D2, RHEB, EIF2AK4, TBC1D1, ANKRD29, CPXM2, HEXB, VOPP1, SSBP4, SEPTIN7, RBM26, FAM107A, ARL1, HDAC7, ARPC4, AFAP1L1, RNH1, YWHAB, SMCHD1, IGFBP2, GIMAP6, TMEM184B, PIK3R3, HIPK3, RANBP1, ARPC5L, NCOA3, STX12, UACA, PPP1R14A, VAT1, SMARCA2, PIK3C2B, CREBZF, PODXL, ARL4C, ZNF791, NUCKS1, TSC22D1, RBM8A, GSTO1, EIF2AK2, TEX264, GNAS, PHLDB1, MMP2, LUZP1, CDC42EP1, KCTD12, DLC1, DDX60L, FBLN5, LSM7, BCAR1, KBTBD2, SERPINE2, GRAMD1A, SRP72, CSGALNACT1, CTNNAL1, TRIM44, HMOX2, MIDN, ACE, NDUFC2, UBE2L3, SESN3, ARLN, CCT6A, SLC4A7, CLK1, RNF19A, TANK, VPS29, GOLGA8A, FLNB, PGM2L1, PEA15, TMEM50B, CCND1, NFIA, PDLIM1, NREP, IER5, THBD, LDLR, SCP2, CAPZA2, UFM1, HSD17B11, ABHD17A, CD40, EPHB4, VWF, FGFR1, MARCHF6, RGCC, NCK1, FRY, SORBS2, IDS, HSPA12B, ACTN4, RBFOX2, ARPC5, ABI3BP, TSPAN18, CCNY, COPA, PLPP1, LAMP3, GNAI3, KCNN3, PXDC1, DDX3X, SRRM2, FYTTD1, BRI3, BTG2, OSTF1, DAB2, MARCKS, DARS1, GBP2, PRCP, HSPA5, RAPGEF4, CHD1, YIPF3, CDK2AP1, SMARCA5, AAK1, RIN2, PTMS, GLG1, HYAL2, EIF4B, ARHGEF12, DYNLT1, TSPO, PKN2, NFATC2IP, RAB18, IFNAR2, SEMA3G, IMP3, ADCY4, SURF4, EID1, NDUFAB1, EFNB1, TNFRSF14, IL3RA, CEP170, PBX1, OLFM1, BTNL9, PSMB6, SLCO2A1, P2RY6, TACC1, PDIA3, HECW2, PLSCR4, TPD52L1, DPP7, MGST3, EPHA4, NKTR, PGRMC1, GASK1B, FGD6, MACF1, SELENOT, MEIS2, CALM1, TMEM273, MTDH, SMAD9, RHOJ, SEC61B, IGFBP4, ARHGEF15, ERP29, MKLN1, GHITM, DUSP23, YPEL3, PNRC1, PKN1, HEBP2, NTN4, DNAJC10, SERPING1, TM6SF1, SOX13, SEC62, PPP1R14B, CYTH1, BIRC2, LRRFIP2, INSR, ITGB1, GABARAPL2, NUB1, CCT4, NQO1, SLC2A3, FN1, SARAF, HLA-B, COTL1, SFT2D2, DNAJB11, CNRIP1, ACACB, PPP1R10, ABI3, HLA-DRA, NAA10, MGAT4A, SNTB2, TIPE1, NES, USP34, ARPC3, EMC4, RALA, POMP, PDE4B, BBX, ROCK2, NDUFA1, TMT1A, REXO2, PDCD4, LIMCH1, EGLN1, TRIM38, BAZ2A, BRD10, BCR, ELK3, CLEC2B, CSNK1E, SPTSSA, ADGRG6, ATP5IF1, STXBP1, NOL4L, PPFIBP1, LAMB2, C1orf54, PTK2, MCF2L, NAV1, BCL3, RNF145, NIBAN2, UBE2B, GPBP1, SRGN, MEAF6, SEMA3F, VCP, LRRC1, POLE4, ARMCX3, PTP4A3, ANXA5, KAT6A, SGK1, ZNF83, RHOC, SKAP2, RPS6, BCAP31, HSPH1, ESM1, ABCE1, KLF10, UGCG, UBE2L6, UBL5, TNK2, EDF1, CMPK1, CDIPT, PDK4, CNDP2, CD81, MAP1S, PINK1, TRIM56, RPL22L1, SELENOS, PSMC1, TPM4, CCNL2, ANKRD36C, PAFAH1B2, DBI, MYL12B, TNFRSF10B, EXOC6, FNDC3B, TPM3, DCTN6, ACSL4, TSC22D3, ITPR1, SAMD4A, RTRAF, TUBA1A, NRIP1, PLS3, TOX4, UQCRC2, CHD9, LAMA5, SOS1, METTL9, SAMD9, CTSL, GJA5, BTN3A2, ZFP36L2, TAX1BP3, PRKAR1A, SELENOP, HERC1, COPS9, TWF2, TNFRSF4, FRMD4A, CHMP3, RUFY3, WDR26, TXNDC17, RBP5, SNRPF, IL4R, RAD23B, NOTCH1, VDAC1, TMEM50A, VEGFC, APEX1, EHD4, DCTN3, TMBIM6, ADAMTS4, RAPGEF1, EIF4G3, LXN, SSBP3, CD93, EIF3B, RAD21, PITPNC1, FOXO1, ATP5F1C, RBMS1, CYTL1, GSN, C1QBP, ELMO1, ECE1, FAM177A1, BNIP3L, TGFBR3, EOGT, VAMP2, FAM89A, DOC2B, PYURF, ARL6IP1, RBCK1, CLIP1, CASP1, SNRK, ATF4, FMNL3, ATP1A1, MAPK12, C19orf53, LAPTM4B, EDN1, GNB1, SDF4, GLUL, MRPL52, SNRPB, MEOX1, NDRG1, RPS19BP1, SPTAN1, FAM114A1, CIRSR, KARS1, DAP, PSIP1, MYLK, OPTN, DYNC1I2, PRP4K, PEAK1, NLRC5, CTSB, EFCAB14, ATF3, TTC28, DNAJC8, LBH, CALM2, TMEM258, TM4SF1, MSX1, EPSTI1, DUSP5, BANF1, SRSF4, ZKSCAN1, PHACTR4, ARF1, LTBP3, NAP1L1, NDFIP1, RPS6KA2, DENND3, PMP22, DLL1, CSRP1, SEC23A, SNAP23, MAT2A, RAPGEF3, LMNA, CRIM1, UQCRQ, GBP3, CARD8, PAIP1, RAB7A, RBP7, RABAC1, STAB1, EGFL7, TMEM123, N4BP2L2, ARHGAP17, ATP5MC3, PDAP1, LAMP1, MOB4, AP3S1, NDUFAF3, EPHX1, COL4A1, PDLIM5, RBM39, IFI44L, S100A16, PPIB, SSR4, CENPC, DOCK4, ISG20, CD47, PFN1, ARHGAP18, HPCAL1, PPIA, CLIC4, CRYBG3, BGN, JUNB, CIRBP, LAMP2, DNAJB6, PPP1CA, NSD3, GSDMD, SINHCAF, CPD, CDC50A, ZNF644, APLP2, RAMP3, CANX, MICOS13, RCN1, THSD7A, IL6, PFDN4, MAST4, ABCG1, CFL1, CSTB, PTGES3, GLUD1, SHFL, GNA11, NME1, ITGA1, ANKRD28, DYNLRB1, PPP2R5A, TRIM47, PGLS, NUDT14, SEC61G, CFI, FKBP8, ADAMTS1, TNFRSF10D, FLYWCH2, TAP1, JAM2, MRPL41, VSIR, ELF1, ARHGAP23, SLFN5, H2AZ1, MBTPS1, TES, HTRA1, TBCA, ABCD4, MICOS10, CDC27, PRXL2C, BLTP1, NOVA2, LAMTOR5, EFHD2, EIF6, BCL10, C7, IKBKB, CORO1C, COX5B, MAGED2, IFIT2, COPB2, NDUFB9, GRB10, USP8, ELF2, MCTP1, SSR1, MRPS21, NDUFC1, PET100, TM9SF3, SRP14, PKIG, RAC1, KDM6B, COPE, JUN, PLEKHA1, CXCL10, ACKR1, PSMC5, CDK13, TJP1, HERPUD1, JMJD1C, ITGB4, ELOB, DAAM1, ADSS2, GON4L, IKBIP, PKP4, MPLKIP, ADD3, RC3H2, FKBP2, TMEM59, SULF1, SYNPO, TUBB4B, TOP1, REEP3, RAB10, ROMO1, SPART, CLDND1, SMAD1, ATP6AP2, CFAP36, AURKAIP1, STK38L, ZNF521, CD55, IFIT3, CNOT6L, CTNND1, TCIM, UBE2D3, GAK, CNN3, CBX3, NOSTRIN, STAT1, TLN1, MMRN1, ERC1, POLR2G, GSPT1, ATP6V1F, BSG, TIE1, GTF2A2, RPL17, IFNGR1, LYPLA1, PSMB8, PPP2CA, CXCL12, FLNA, EMCN, RNASE1, VDAC2, EIF4A2, PNPLA8, PRDM1, SBNO2, RPLP1, MRTFB, ASAP2, SLC29A1, PLEKHO1, MYL9, KMT2A, PTPRB, BOD1L1, KMT2E, UBE2J1, LTBP1, RAPGEF2, COL5A2, CAPZA1, PCMTD1, OGA, OCIAD2, MIF, MALL, SH2D3C, CLTB, DDB1, CDC42BPA, LTBP4, TAOK1, PCDH1, LTA4H, STARD3NL, RAB14, TALDO1, MLLT6, GOLPH3, ID3, ACTR10, TNFAIP1, GIMAP8, GNS, RALGAPA2, TMED2, GARRE1, VPS13C, NDUFA12, BCAP29, CHD7, NLRP1, TERF2IP, FABP5, RASGRP3, SPCS2, MEOX2, AQP1, LGMN, CALCRL, MDM4, COXFA4, CFH, HSP90AB1, GJA1, C6orf62, TMEM70, HLA-DMB, SNCG, VAMP5, RGS3, SELENOM, PTPRE, PSMB9, RASA4, CREBRF, PDLIM7, CDKN1C, IPO11, SOX18, NDUFS5, PALLD, HLA-DRB1, ARGLU1, SPNS2, FAM120A, CAPNS1, DDX17, SH3BGRL3, LAMTOR2, TSC2, PARP9, NFAT5, IFIT1, PXDN, FGFR1OP2, ADAMTS6, GAS6, FKBP1A, MCFD2, CTSS, NFE2L1, SMIM7, ADGRL4, HSPA1B, BCLAF1, CD59, SELP, PSMD2, SEC31A, KANSL1, PSMA1, ROBO1, RHOB, WWC2, NDUFA13, RPS26, SPG7, PKN3, DDX21, COX17, MORF4L1, UBE2K, WDR1, BMP1, PTPRG, SSU72, VEZT, YBX3, PAM, ASS1, SELE, BMPR2, KPNA2, TM4SF18, ZNHIT1, ARHGEF2, PDCL, SUB1, RRAGA, UHRF2, ATP6V1G1, DECR1, ACTR3, ATP5F1B, APRT, ARID5B, STRAP, TMSB10, MPHOSPH8, BLOC1S1, PRXL2A, NUDT3, RALB, MYDGF, ATP5MF, YES1, MEF2C, PARK7, GUCY1A1, CYFIP1, GBP4, UBE2Z, H3-3A, RNF181, MBD2, EPHA2, CHST12, COPB1, SMG1, PSMB2, NPTN, TNFRSF1A, CYSTM1, CCT7, NUAK1, UGP2, NHERF2, IL1R1, NT5E, DNAJA1, PFKP, FBLN2, ISG15, FAM43A, PPA1, TLE5, GCC2, MAP3K13, COMT, CHMP5, CFAP20, MYL6, TMEM165, CCDC85B, PLOD3, PPM1G, TIMP3, DDX3Y, MAFF, TMEM248, KPNB1, PRDX3, ADAM15, PDCD10, PHF3, RAP1A, CLDN5, LITAF, HNRNPAB, PTPN14, PARP14, SUMO3, IFIH1, SEC14L1, LPP, MCL1, MIS18BP1, PDCD6, SF3B1, TMEM167A, BPTF, LIMA1, GNAI2, C5orf24, NFKBIA, ZFP36L1, IL33, GNAQ, EIF4EBP1, SPARCL1, ENPP2, SHC1, FTH1, YWHAQ, TUFM, PSMA7, SSR3, IER3IP1, RAB1A, CSRP2, ABL2, PAIP2, COX6B1, SOX4, TGFB1I1, STMP1, DIXDC1, PON2, HDLBP, MTLN, AIF1L, VAPA, CIMAP1B, ITPRID2, FOSB, GRN, SOCS2, LPCAT4, SELENOW, CNPY2, PTTG1IP, NEDD9, LHX6, THBS1, C1R, PRPSAP1, CSF2RB, CALU, KIF5B, ETS1, MGLL, PDIA5, ZC3H13, PTPRA, CXCL11, GPR4, SF3B5, EVA1B, AKAP13, ODF2L, SH3GLB1, SEPTIN9, SERPINB6, FOXP1, IRF2BPL, P4HB, ARL15, FSCN1, PPIG, CBLB, COL18A1, PSMB3, JUP, TTC14, SULF2, GBP1, UBB, GATA2, RALBP1, TMED10, SERINC1, ESAM, CASKIN2, REEP5, CDC42EP5, F2RL3, CDC37, GSTP1, CAV1, SELENOF, TMCO1, PLSCR1, F2R, IFI16, MBNL2, NHSL2, MGP, CNIH1, MRPL51, NRP1, CPLX1, STK25, HSBP1, SPCS1, WASHC4, LOXL2, GPX4, SOX17, ETV6, ATXN2, LYL1, MBNL1, NDUFV2, HLA-A, ZFYVE21, COX6C, ITPRIPL2, ITM2B, NXN, TPP1, CD36, TNIP2, TUT4, NPC2, ARF6, LIPA, OAS2, EPS8, ARHGAP31, LIMS2, FNIP2, ARHGDIA, CDKN1A, MDK, NR2F2, LMAN1, SF3B6, TSPAN12, BAZ1A, CLTC, PIK3C2A, SRSF9, NFKB1, CNKSR3, ADAMTS9, IGFBP3, TIMMDC1, CTBP2, CHTOP, FYN, TNFSF12, PRMT1, EIF1B, C12orf57, HSPB1, SCAND1, FRG1, NRP2, SLC25A3, SELENON, INTS6, S100A10, PLCG2, LDB2, LRRC8C, SELENOH, MAP7D1, ADAM17, PARVB, DOCK6, TBCD, C2CD4B, ARF3, ANP32A, ARL2BP, TXN, TGFBR2, PSMB7, CD151, RNASEH2C, CCN1, GALNT18, CAVIN1, SMAD2, UBE2H, GMFG, FAAP20, PGK1, CARD16, ELOVL5, DHRS7, INSIG1, ANP32B, LAMTOR1, TM2D3, SPRY4, OSTC, IFRD1, TNFRSF1B, IL32, PSMD11, LASP1, CITED4, CCL14, GNG11, NASP, MPRIP, PSME1, GNB2, H1-10, TRIOBP, CCM2L, PHPT1, CCNI, TBC1D15, TSPAN7, CRK, TMOD3, CD46, ISCU, FAM133B, RBMS3, ENTPD1, CSF3, COL12A1, LGALS9, ATP5F1E, PXN, TMEM106B, TMEM43, NOP10, ANKRD12, RB1, AZIN1, HEY1, TAX1BP1, SRP9, EIF3I, COX7A1, HLA-DQA2, BTBD7, ZYX, MYC, APBB2, RAB11A, RBPMS, MYL12A, EBF1, SNX3, IRF2BP2, KIDINS220, RBM25, IER2, DERL1, PLK2, PCF11, VASH1, MAP4, MECOM, GFOD2, FRMD4B, MXRA7, PLAAT3, SELENOK, PIM3, SCARB2, ATP8B1, COL6A2, PLLP, RPLP0, TXNL1, CTDNEP1, PDE2A, IFI44, NUMA1, EIF2S3, BIRC3, APOLD1, LAMB1, ANAPC5, ZC3HAV1, MCAM, SNRPB2, FGD5, AFF1, CAVIN2, DIPK2B, CFDP1, P3H1, OGT, FAM110D, EPN1, NENF, ATP13A3, FDPS, AKR1C3, TIMP2, TCEAL9, SLC44A2, PLOD1, CAV2, CD74, DGKE, CLIC1, RAPGEF5, ATP11A, MLEC, POLR2K, PPP2R5E, FEZ2, U2SURP, LAMA4, TRAM1, ITSN2, POSTN, HACD3, CD200, KDELR2, ELAVL1, NECAP2, LRP6, ADGRF5, ROBO4, F11R, LEPROTL1, LEF1
Column: mmc2.xlsx-Table_S10_C-gene

Genes (1005): VEGFC, ROBO4, EPS8L1, MYEOV, ARHGAP42, CRYAB, SORD, FYB2, CLDN23, TNC, EPAS1, GTF2IRD1, TLL1, NPDC1, CTTN, EVA1A, TACC2, GJA5, HSD11B2, CLCA2, CRYM, SOX17, FSTL1, GASK1B, LRG1, RAI14, ERG, CCDC74A, PCDHGA10, DECR2, PLEKHS1, PTGES, TMEM92, USP31, KCNJ15, GSTA1, PERP, DLC1, TMSB15A, SCGB2A1, HSPA1B, LYPD3, GDF15, ARFGEF3, THTPA, CNTLN, TMC4, KCNS3, PTX3, NTN4, EPB41L4A, DOCK4, PTGR1, EEF2KMT, ALOX15, SPTBN2, EFNB2, ASS1, FGFR3, LIPH, MYO1B, LRATD1, CFB, ACVRL1, CLEC3B, CLCA4, CSF3, BCL6B, FAAH2, ASAP2, EGR1, MGP, COL6A2, SPNS2, ACSS2, CRB3, CYP39A1, ATF3, TFF3, IQANK1, THY1, HSPA12B, CAV2, AQP1, KRTCAP3, RBP5, MEOX2, NHERF2, CLDN5, SULT2B1, MUC20, DUOXA1, LRP5, MAL2, DIPK2B, COL7A1, KREMEN2, KCNK1, SEZ6L2, RIPK4, TJP3, PPP1R36, AADAC, BBOX1, FAM167B, MMP7, AKR1C3, SPR, HOXD8, LMCD1, ME1, DKK1, CD34, CD93, C1R, WNT7B, PKP1, IL17REL, RBP7, DCN, GALNT18, PTPN21, LAMA3, BNC2, NR2F2, TWIST1, MEDAG, PREX2, RIPOR3, FKBP9, AQP3, LRP12, CDC42BPA, GNPNAT1, PPL, IGF1, RIN1, ID4, SMPDL3A, H1-0, NPPC, YIPF2, PIGR, CST6, SDCBP2, KRT16, DLX5, S100A3, GPX8, TNS4, ITGA9, OSBPL1A, EXOC3L4, TPRA1, PITX1, PRXL2A, LYVE1, PTPRK, VWF, MEIS2, DUOX1, MERTK, TNFRSF21, CXCL14, SEMA6B, PXDN, A2M, YAP1, GPC1, ELF3, TRIM7, CDKN1A, DST, PDGFC, GLMP, WNT6, TFAP2C, MFAP4, FAM110D, SPINT1, PDLIM1, PGAP4, PGLYRP4, SGK1, RASSF9, BICDL2, ARHGAP29, CALML3, TNFRSF10B, PRRX1, OSR2, ALPK3, IGF2, SHANK3, LIMA1, DLL4, AFAP1L1, RDH10, CEBPA, CACNA2D1, FRZB, LDLR, RNF180, SPATA18, FMO2, AMOTL2, COL6A3, OTX1, CTHRC1, RBPMS, BSPRY, OVOL1, ARHGEF10L, SPA17, SCIN, FILIP1L, GABRE, GAS2L1, CYP24A1, GRB7, C2CD4B, RAMP2, MSMB, EYA2, CABCOCO1, FAM3D, EDNRB, CADPS2, SLITRK6, MUC4, PMP22, PRELP, FBXO17, GRB10, RSPH9, CDH13, CRIP2, TJP1, TM4SF1, FLT1, HOXD10, ZDHHC1, NECTIN4, APLNR, ARMCX1, CD276, SACK1F, ADGRL4, KRT5, NOS1AP, PHYHD1, MYO6, TPRG1, SULT1E1, CTSE, NCKAP1, DDR1, SELE, PCDH7, KRT8, CCDC60, EPPK1, SCGB1A1, EHD2, SYTL4, PROS1, ADAM23, TXNRD3, PARD6G, CYP46A1, C1S, BTC, TSC22D1, TMEM150C, S100A16, NOX4, CYP7B1, MECOM, STAP2, MMP10, NR2F1, PHLDA3, DZIP1, PLEKHG5, MPP3, CTSV, AQP5, AOPEP, LURAP1L, RNF128, KRT13, FMO3, SYDE1, TMEM40, PRR15, CYP4X1, SLC2A12, KLK10, LRP4, PLEKHH3, BCAR1, SFRP2, MOCOS, AGR3, COX4I2, BATF2, LHFPL6, RHBDL3, LRRC32, COL15A1, BPIFB1, BMX, ADAMTS1, TMEM45A, ACKR1, SCNN1G, ZNF703, PROM2, FOLR1, DYDC2, STON2, CCL2, EHF, ECRG4, SELP, OLFML2A, PLEKHG6, GJB4, SPINT2, PLIN5, PENK, DAB2, RTL8B, ABHD17C, WDR49, PAX9, C1orf116, IRF6, HOXD9, CAB39L, PTPN14, KCNJ2, ZNF503, CD151, TOX3, PCDHB13, C9orf152, CAVIN2, MPZL2, ADAM15, TMEM125, SH3RF2, FUT2, PODXL, MYL9, BACE1, CASKIN2, COL1A1, CAP2, KISS1, BAIAP2, CXCL8, DPCD, THSD7A, ZNF750, KCTD1, CYP2S1, TBX1, ETNK2, ISL2, CXCL12, BGN, C7, LGR4, PAQR4, B3GNT3, GPRC5B, KLF5, SMIM22, LGALS3BP, SEMA3F, SDC4, LRIG1, F2RL3, GJB3, TBX3, FAM107A, CKMT1B, ARC, AGR2, SULT1C4, GLIS2, ESRRA, MYOF, CUEDC1, IL33, MUC5B, FOXC1, DPT, PTCH1, TRIM2, TSPAN9, HEY2, PARD3, NR5A2, HYAL2, DLK2, NFIC, OLFML2B, CXCL17, PTPN3, TNS2, FKBP10, GRHL3, ROBO1, SRGAP1, TP53AIP1, MAP1LC3A, MGST2, DOCK1, ST6GALNAC2, PCOLCE, CLDN9, ITGB6, GSDMC, ARHGAP23, MAPK10, COX6B2, ARHGEF15, NECTIN1, ABI3BP, RASEF, SORBS3, ZNF205, RNF207, TMEM47, CYP2F1, EPHX3, PRR4, GGT6, FZD10, COL16A1, TMPRSS2, WWTR1, VTCN1, UPK1B, PTPN13, CYFIP1, STXBP6, MAB21L4, RARRES1, MT1G, NR6A1, MYH14, TCN1, PITPNM3, CELSR2, CRISPLD1, TRIM29, PALMD, TMEM44, FGFBP1, LY6D, IGSF3, CKB, CD8B2, CA12, COL22A1, GAS6, MALL, ALDH1A1, STATH, NOSTRIN, KCNJ18, C16orf89, SULF2, EMP2, FERMT2, MIMS2, FAM3B, ANXA8L1, PDGFA, CLU, RNF39, RAMP3, TRH, TMEM132A, PLXNA1, DPYSL3, NTF4, IRX2, KRT19, S100A2, ST14, POU2AF3, SNX21, RHOB, CXADR, STARD13, PLVAP, DHRS9, KRT31, SHROOM2, SEPTIN4, ABCA3, FUT1, VWA1, GLUL, WFDC2, PTGFRN, ADGRA3, GPR143, XG, CX3CL1, NCOA7, ADH1C, NNMT, PCDHB10, MYCT1, SCGB3A1, METTL27, RAB25, ISLR, VSNL1, NOL3, TANC1, IQCJ-SCHIP1, CDH3, TMEM102, LIMCH1, EFNB1, GJB5, CHST9, EMCN, ATP1B1, BSCL2, ICA1, COL6A1, SLC35E4, FMOD, MID2, ALDH1A3, CEBPD, FAT2, SORBS2, PTN, SGMS2, EPHA2, CPAMD8, ZG16B, MGST1, GRTP1, SERPINB3, HS6ST1, MAOB, ADGRL2, CCL21, WNT5A, SERPING1, PDZK1IP1, SLC7A8, LRP1, SACK1E, OSMR, SERPINF1, TRO, GJA1, TCEAL9, TACO1, BMP4, AMN, ADGRF5, CRISP3, STARD10, SPARCL1, SH3BP4, TEAD2, COL1A2, ALDH3A1, PCDH1, CCN3, WNT4, OSCP1, GPR87, P3H2, SOWAHC, CD164L2, NLGN4Y, EXOC3L2, FJX1, DEFB1, VMO1, TMEM171, CCDC170, CD9, GPRC5A, DSC3, TMEM255B, DUSP26, CLEC14A, COXFA4L2, PRB4, ST3GAL6, AKR1C1, SIX2, BEND7, COL21A1, ABCA13, IGFBP5, CYP27A1, VSIG2, SOSTDC1, PGF, GJB2, PTTG1IP, TTC23, CDC42EP5, CGN, C3orf70, CALML5, SLC34A2, POF1B, GATA2, EFHD1, FST, DMRT2, COL3A1, CLDN12, SH2D4A, MTUS1, PRB1, CYYR1, NUPR1, IL34, SOX13, LCA5L, SOCS3, CCL24, MFAP2, TUBB2A, C6orf141, MEGF10, CCDC74B, APP, TRIB1, SLC22A4, MT1M, HSPA4L, EFNA1, SERPINH1, EDNRA, AIF1L, C14orf132, GPC3, RCN3, PGLYRP3, SPIC, GOLT1A, RNASE7, ERN2, CDC42EP1, SCHIP1, CNKSR3, PRRG1, TEAD1, ADGRG6, APOD, A4GALT, ERICH2, TSKU, CCDC149, THBD, HSPG2, EFEMP1, SAMD5, IL20RB, NHSL3, SELENBP1, CTNNA1, RASIP1, IGFBP3, ANGPT2, STXBP1, HTRA3, SMARCA1, PAMR1, BACE2, MUC15, SLC6A8, PLAT, MARVELD2, GATA6, KLC3, NTN1, EDN2, SELENOP, PLA1A, NAV2, TSPAN12, MAGI1, SCNN1B, KAZN, TCF7L2, FOXE1, VWA2, HAS2, SLC29A1, EDN1, MRTFB, CHL1, TSPAN6, HCAR3, ARHGAP39, TBC1D2, KRT14, MAFB, GNG11, CFAP46, NRCAM, PLXNA2, ACE, PLS3, GJA4, ARHGEF11, SOD3, CXXC4, NPR1, MUC16, FGFR2, HSD17B2, TSPAN15, CCN2, THSD4, S100A13, MANBAL, PRH1, CXCL3, SNAI2, GALNT5, FBXL7, KRT6A, SEMA3G, FZD6, KIAA1217, PDGFRA, CLDN7, TNFAIP2, SLC25A25, ATP2C2, KIRREL1, IGFBP7, FABP4, KDR, TMEM37, RASSF10, NUAK1, SDR16C5, BTBD19, FAAH, KRT23, CTSB, KIF13A, HTRA1, TMPRSS11D, DYNLRB2, CXCL1, SPRR1A, BCAM, SPAG17, SMIM31, CYP4B1, CH25H, LAMC2, TMTC1, CREB3L1, PLEKHH1, SYBU, ARHGEF16, SIPA1L2, TMEM17, MAST4, CMBL, DSG2, PDLIM7, ST6GALNAC1, COL4A5, AGRN, RHOV, ENG, CYLC1, TEAD4, CHP2, SERPINB13, KLK5, GSDME, SIX4, FZD4, POSTN, MUC5AC, SERPINB4, MANSC1, ADM5, IRX3, ALDH2, EFNA5, FOLH1, EPHB3, SPRY4, DMRTA2, PTPRZ1, SPESP1, PLEKHA4, ADH7, LRRIQ1, CFAP161, GLIS3, EFS, PCDHGB7, POR, SIX1, INTU, ADAMTS9, MT1X, P2RY2, LIFR, MYO1C, RNF217, CTNNAL1, CLDN1, ANOS1, EMP1, SEMA5A, FOXA1, BMP7, PRSS23, LAMB1, TIMP3, CAV1, DAB2IP, SASH1, CLDN3, RND1, LAMA5, SDC2, KDF1, PTPRS, SERPINB2, PKP3, PLPP2, IGF2BP2, SHISA2, RBP1, PDPN, TEX9, ANXA8, SEMA3C, FOSL1, FAM114A1, IQCK, DRC12, KCNE3, HCAR2, PRPF40B, CRABP2, GAREM2, TACSTD2, CYP2C18, CCL20, DEPP1, TSPAN19, AKR1C2, SCARA3, PLPP3, HES1, FAM171B, MMP19, TP63, PLAC9, ANGPTL2, MSX1, COL18A1, CPXM2, RGS5, FGF11, STEAP2, SPARC, TUFT1, OLR1, KLK11, PCDHB2, FAT1, CEACAM6, MRM1, GPR84, LTF, SAA2, RGS12, TSPAN8, GNA11, LAMA4, FRMD6, NRP1, ANKRD65, AP1M2, SDC1, SHROOM4, PLLP, TINAGL1, S100P, ETS2, CKMT1A, CFD, NOS3, DENND2C, FOXQ1, ZNF385D, DRC3, TCEA3, CTIF, CDC50B, COX7A1, DSP, TDRP, GABRP, ADAMTS5, HSBP1L1, KRT15, PCP4L1, MRAP2, CNRIP1, RAPGEF3, RCAN1, TGFB1I1, MDFI, SLC26A4, PRB2, PLXNB2, ELN, KLF4, OAF, FLT4, TMPRSS4, HSPB8, DNAAF8, JDP2, NTF3, SOX18, PEX10, PLA2R1, RND3, NRGN, MMP2, TMEM161A, ZBBX, PRR15L, LDLRAD1, ANGPTL4, LOXL4, SERPINB7, CACNB3, GPC4, SLC4A11, IL20RA, MARVELD1, CPA3, MMRN2, CYP4F12, PACSIN3, NME5, TP73, ADARB2, CFAP53, CCDC80, TMEM61, MYO10, CFI, LGALSL, PLEK2, FCN3, NXN, BDKRB2, HSD3B7, PPIL6, PLAUR, CCDC3, AVPR2, CSPG4, KEL, CCND1, CCN1, ADGRF1, SLPI, SOX15, LARP6, ITGB8, CALCRL, LAMB2, CBLC, CLDN4, RHOD, UPK3B, ISL1, ADAMTSL2, KRT7, CABYR
Column: mmc4.xlsx-Table_S12_A-HEV_markers_RNA-seq

Genes (157): IFI35, IL32, CCN2, CSRP2, BIRC3, TOMM5, HSPB8, CXCL2, MEOX1, PSMB10, UGCG, UBD, CARD16, RIGI, TNFSF10, NNMT, MMRN1, CLDN15, HLA-DQA2, CCL2, GBP5, TNFAIP2, PLSCR4, NCOA7, APOL1, GBP1, CST3, IFIT1, THBS1, S100A6, NME2, PARP14, BST2, HLA-DRB5, SPHK1, OLFM1, HLA-DMB, CFH, GBP3, PSME1, PDLIM4, RNF114, IL18BP, IRF1, STAT1, EPSTI1, OAS3, GNS, HLA-DRB1, HLA-DQB1, HLA-DQA1, OPTN, DOC2B, IFIT2, HLA-DPB1, GNG12, SELE, BACE2, IL1R1, GRINA, SERPINE1, PSME2, NECTIN2, IFIT3, ADM5, NUB1, RNASEK, WARS1, VCAM1, UBE2L6, CD74, IFITM1, SELENOM, PLA1A, GBP4, HLA-DPA1, PFKP, RNF213, CX3CL1, IFIH1, TAP1, TAPBP, UVRAG, TRIM22, SOD2, CNIH1, ACTN1, SP100, PDLIM1, EDN1, TIFA, SERPINB1, C1R, LGALS9, CNKSR3, RBCK1, CTSS, CSF2RB, CXCL11, PERP, ACKR1, TYMP, APOL6, LY6E, RGS16, CTHRC1, CLU, PSMB9, TSPAN7, OAS1, MCTP1, PARP9, C2CD4B, CD47, TNFAIP3, IL3RA, APOL3, LAP3, TFPI, PLSCR1, CLIC2, GSDMD, SAMHD1, ICAM1, ZNF385D, SP110, GBP2, CXCL9, RAB27A, HAPLN3, RELL1, CIMAP1B, TAP2, ERAP2, SELP, EVA1C, SAMD9L, PLAAT4, HLA-DMA, HLA-DRA, CCL14, ISG20, IFI44L, IER3, PSMA6, TACR1, CXCL10, IL33, ISG15, CD40, SERPING1, LITAF, MX1, ATP6V0C, OAS2, NPC2, ZNF267
Column: mmc4.xlsx-Table_S12_A-HEV_markers_PanVEC_atlas

Genes (118): SEMA3G, MEST, SPIC, KREMEN2, HSPG2, COL5A1, SPARC, CXCL11, TMEM132A, CCM2L, ERG, GJA1, METTL2A, RAB7B, ARHGAP29, GJA5, PARD3B, CLIP3, PXDN, FAM167B, ADAMTS4, CD200, HTRA1, RCN1, STC1, CRIP2, LAMC1, CHI3L1, COL5A2, ACKR3, ZNF521, SERPINH1, PGF, PCDH17, MEDAG, APLNR, DIPK2B, FLT1, SHROOM1, HOXD9, RAI14, EFNB2, OR2I1, FBXL7, SHISA2, SHE, NUAK1, GNB1L, PGLYRP4, TRO, CCL2, TMEM185B, PLAU, C11orf96, C1orf54, CXCL9, ADGRF5, C1orf122, LDB2, SERPINE1, NPPC, COL4A2, MCM2, AQP1, SLC2A12, MCAM, A2M, TEK, ENG, COXFA4L2, PTPN14, TMEM158, IL18BP, PON2, CD93, ESAM, CYP3A5, COL1A1, THSD1, TEAD2, PDF, PLVAP, TLL1, COL15A1, SEMA6B, PROX1, GAL, FSTL1, MEOX1, PSAT1, LAMA4, SPRY4, GASK1B, OLFML2A, COL3A1, ROBO1, FOLH1, CD34, OLR1, SMAD1, RGS5, FBXO27, SELE, TBX3, PODXL, PDCD1LG2, TMEM88, NTRK2, COL27A1, COL4A1, SHANK3, PRRX1, EXOC3L2, AMOTL1, FN1, VWF, CD276, FKBP7
Column: mmc4.xlsx-Table_S12_B-TU-HEV_markers_RNA-seq

Genes (292): APOL3, CNKSR3, YPEL5, PDLIM5, SAMHD1, TOMM5, XBP1, BST2, PDLIM1, CASP4, UPP1, PSMA6, PARP14, TMEM109, ARPC5L, HM13, NUCB1, TNIP1, CHIC2, CARD16, CNIH1, LITAF, WTAP, PSME1, GNG5, APOL6, FEZ2, RNF213, ARF3, TMBIM1, RIGI, HLA-DQA1, TAGLN2, DYNLT1, PDIA6, ISG20, RAI14, UBE2L6, SAT1, PSMF1, GBP5, GBP1, PIM3, GNB4, S100A13, PPIB, ZNFX1, TAPBP, LDLR, SEM1, SCARB2, MGP, RNASEK, PSMB10, MYL12A, TMEM70, EIF5A, VCAM1, CXCL11, LAP3, HLA-DRB1, SERPINB1, PLSCR1, EEF1G, C2CD4B, PSENEN, IER3, CCN1, SAMD9L, PRCP, BCL3, SERPING1, B2M, TUBB, ZNF267, FYTTD1, SP100, IL18BP, OAS3, RELL1, IFI44L, LGALS9, CST3, RNF114, HLA-DMA, ADAR, CFI, IFI16, GRINA, CXCL10, WARS1, OAS1, SERPINE1, SYNGR2, CDC42EP3, HLA-DPA1, HLA-F, IL33, SQSTM1, NFKBIA, TM4SF1, TMSB10, CXCL9, IFIH1, INSIG1, RND1, ARID5B, STOM, MATN2, MYOF, CD2AP, PFKP, UBD, PUF60, CD40, PLAAT4, HLA-DRA, NPC2, PPA1, FBXO7, DNAJB4, ATF3, SELE, XAF1, ENY2, CTHRC1, RCAN1, PSME2, MAP3K8, CD55, APOL1, UGCG, LY6E, TIMMDC1, IL3RA, EVA1C, DAAM1, PLA1A, PMP22, HLA-B, MEOX1, AKR1A1, BTN3A2, NNMT, BAZ1A, GSTK1, MYCBP2, DHRS7, INPP1, ASPH, LRRFIP2, TAP2, BIRC3, HLA-DMB, BACE2, IFI44, SNTB2, HLA-DQB1, ERAP2, TPM3, SP110, GNG12, S100A4, ZNF385D, OPTN, RBCK1, NAMPT, NFKBIZ, ACKR1, CCDC69, CFH, ISG15, TNFAIP2, THBS1, CSRP2, YPEL2, PML, CRIM1, HLA-A, CLU, TNFRSF10B, ACTG1, MAP1LC3A, MAST4, ATP5F1E, CXCL2, TFPI, GABARAP, TAP1, MDK, TNFRSF14, NCOA7, OAS2, TMEM179B, GBP2, IFIT1, C1orf21, WDFY1, ACTR3, IFNGR2, CCN2, TSPAN7, TNFAIP3, C1R, UVRAG, CX3CL1, DNAJA1, HLA-DRB5, HLA-C, PERP, IFI27, MVP, CIMAP1B, ERP44, CNDP2, RGS16, VAMP5, GSDMD, IFI35, MYADM, MAP3K13, EPSTI1, SOD2, MIF, CLIC2, HLA-DPB1, PSMB8, ENPP2, OLFM1, GBP4, NECTIN2, IFIT3, MAT2B, RELA, EDN1, ATP5MC2, ZYX, ACTN1, CD47, SELENOM, ENO1, RAB10, ECSCR, TYMP, FKBP1A, HIF1A, S100A11, TNFSF10, CFLAR, IL32, EIF2AK2, TGM2, ELOC, SVIL, SELP, CYTH1, PARP9, MX1, IFIT2, SPHK1, NME2, IRF1, CCL2, ANXA1, MYL9, KLF6, CD74, CLIP1, STAT1, NUB1, S100A6, TRIM22, SPPL2A, IFITM1, CTSS, HAPLN3, CSF2RB, TIFA, GNS, SHISA5, PSMA3, RCN1, IFITM3, MCTP1, PPP1R15A, GRN, PTPRK, ADAMTS4, IL1R1, IFI6, ICAM1, PSMB9
Column: mmc4.xlsx-Table_S12_B-IFN-HEV_markers_PanVEC_atlas

Paper: PMC12281385 (part 2 of 3)
